Source: Rummagene, which extracts columns of genes from supplementary tables. Genes are given as human symbols even where the study used another organism, and not in the table's order.

Genes (6): LEF1, METTL8, PARP3, ROR1, TAMALIN, TOP6BL
Column: 40487_2021_Article_172.nxml--Gene
Caption: of mRNAs. Using flow cytometry, there were no differences among the purity of F-MBL CD**2**  mRNAs differentially abundant in F-Controls, F-MBL and F-CLLGRASPLEF1C11orf80ROR1AC016745.3METTL8PARP3

Paper: PMC8593151
